Source: Rummagene, which extracts columns of genes from supplementary tables. Genes are given as human symbols even where the study used another organism, and not in the table's order.

Genes (66): ACTN1 ANXA5 ANXA8L1 APP ARPC1B C1S CALU CAV1 CD63 CDH13 COL17A1 COL1A1 COL4A2 COL5A2 COPB2 DHRS7 DSG2 ECM1 ESYT1 F3 FHL2 FKBP9 GALNT2 GJA1 HERPUD1 HTRA1 IGFBP7 ITGA5 ITGA6 ITGB1 ITGB6 LAMA3 LAMB3 LAMC2 LGALS1 LTBP1 MAGED2 MFAP2 MMP1 MMP10 MMP2 MPZL1 MT2A MYH9 NAGK OCIAD2 P4HA2 PDLIM7 PLOD2 PLOD3 PSAP PSMD2 PTK7 RABAC1 SEC13 SERPINH1 SLC39A14 TAGLN TAX1BP3 TGFBI THBS1 TMED9 TNC TPM1 TPM4 VIM
Column: 41467_2024_55203_MOESM10_ESM.xlsx-Fig2E-ENSG

Genes (433): A2M AARS1 ACAD9 ACOT7 ACTL6A ACTN2 ADK ADSL ADSS2 AHCY AIMP2 AKAP12 AKR1C3 ALDH3A2 ALDH7A1 ALG3 ANXA3 ANXA5 ANXA6 ANXA8 AP1M2 AP1S1 AP2S1 APBB1IP APMAP APOBEC3C APOD APOO ARHGEF17 ATIC ATL2 ATP1B1 B2M BAIAP2L1 BLMH BLVRA BLVRB BMP2K BOP1 BRI3BP BRIX1 BST1 BYSL BZW2 CA2 CALD1 CALU CAPN1 CCT5 CCT6A CDCP1 CDH1 CDH3 CDK1 CDK7 CKMT1A CLDN1 CLDN4 CLIC4 CNDP2 CNN1 COASY COL17A1 COL1A1 COL1A2 COL3A1 COL5A1 COL5A2 COL6A1 COL6A2 COL6A3 COPG2 COPS5 CPOX CPSF3 CRIP1 CRIP2 CRYAB CSE1L CSNK2A2 CTHRC1 CTPS1 CYB5R1 CYBRD1 CYP2S1 CYRIB DAB2 DCN DCXR DDAH2 DDX41 DDX56 DERA DHCR24 DHCR7 DHRS1 DKC1 DNAJA3 DNM1 DPP3 DRG1 DSC2 DSC3 DSG2 DSG3 DSP DTYMK EBNA1BP2 EBP ECHS1 EFTUD2 EIF6 ELOVL1 EMG1 ENG ENOPH1 ESRP1 EXOC6B EXOSC7 EZR F11R FABP5 FAHD1 FAP FARSA FASTKD4 FBLN2 FBN1 FDPS FDXR FEN1 FERMT1 FGFBP1 FH FHL1 FILIP1L FKBP10 FKBP4 FLNB FN1 FSCN1 FTH1 FTL FXYD3 G6PD GALE GALNT3 GART GFUS GMPS GNA11 GNAQ GNG2 GNL2 GOT1 GOT2 GSR GTF3C5 GTPBP4 H1-1 H1-4 H2AC21 H3C1 H4C1 HCLS1 HDAC1 HIP1R HK1 HMGA1 HMOX1 HMOX2 HPRT1 HSD17B10 HSPA4L HSPB8 HTATIP2 IDH1 IDH2 IMMT IMPDH1 IRF6 ITGA2 ITGA3 ITGA6 ITGB4 ITGB6 ITPR3 JUP KANK2 KARS1 KRT18 LAD1 LAMA3 LAMB2 LAMB3 LAMC2 LCN2 LCP1 LEO1 LGALS1 LPCAT3 LPP LRP1 LRRC15 LSM4 LSR LTA4H LTBP1 LTBP2 LUM LYN MACROH2A2 MAD1L1 MAGED2 MAL2 MAP1A MAP1B MAP7 MCCC1 MCCC2 MCM2 MCM3 MCM4 MCM5 MCM7 MDH2 ME1 METAP1 MGST2 MICAL1 MPZL2 MRC2 MRPL11 MRPL15 MRPL17 MRPL21 MRPL28 MRPL4 MRPL55 MRPL9 MRPS10 MRPS17 MRPS22 MRPS26 MRPS28 MRPS34 MRPS35 MRPS7 MRPS9 MRRF MSH2 MSH6 MSMO1 MT2A MTCH2 MTX1 MTX2 MXRA5 MYL6 MYL9 MYLK NCAPD2 NDUFA12 NDUFA9 NDUFB3 NDUFB5 NDUFS1 NELFCD NES NEXN NIPSNAP1 NMI NNMT NOL11 NOP10 NPM3 NSDHL NSUN2 NUP188 OAS2 OAS3 OASL OCIAD2 PAICS PC PCCB PCNA PDGFRB PEA15 PES1 PFN2 PGD PGM5 PHB1 PHGDH PHLDB1 PKP2 PKP3 PLCH1 PMPCA POLR2H PPIF PPIH PPIL1 PPL PPP1CA PPP1R12C PPP4C PRMT5 PRPF4 PRPSAP2 PSAP PSAT1 PSMA6 PSMB8 PSMD12 PSMD14 PSMD2 PSME3 PSMG1 PTMA PTPRF PTRH2 PUF60 PYCR1 PYCR2 PYGB PYGL RAB23 RAB25 RAC2 RAE1 RALB RANGAP1 RAP2B RARS1 RBM47 RCC1 RCC2 RCN3 RFC4 RFC5 RPA1 RRM1 RRP1 RUVBL1 RUVBL2 S100A4 S100A6 SAMM50 SARS2 SDAD1 SDC1 SDC4 SENP3 SERPINB5 SERPINB9 SFN SFXN1 SH3BGRL SH3KBP1 SHMT2 SLC16A1 SLC1A5 SLC25A1 SLC27A4 SLC2A1 SLC7A1 SLC7A5 SLIT1 SMS SNRPD1 SNRPD3 SNRPE SNRPF SORD SPARC SPINT1 SPINT2 SRP68 SRPK1 SRPRB STOML2 STXBP2 SYNE1 SYNGR2 TACSTD2 TAGLN TALDO1 TARS1 TECR TFRC TGFB1I1 THEM6 THOC3 THY1 TIMMDC1 TKT TMEM65 TMSB4X TNS1 TOMM40 TOP2A TP63 TPM1 TPM2 TPM4 TRAP1 TRIM29 TSR1 TTLL12 TUBA1C TUBA4A TUBG1 UBA6 UCHL5 UMPS UPP1 UQCR10 USP39 USP5 UTP18 VAMP8 VCAN VIM VRK1 WDR12 WDR18 WDR3 WDR77 XPOT YKT6 ZMPSTE24
Column: 41467_2024_55203_MOESM10_ESM.xlsx-Fig3A-Gene; 41467_2024_55203_MOESM10_ESM.xlsx-Fig3B_S4C-Gene

Genes (54): AEBP1 ALCAM ALDH1B1 BGN BIN2 CALD1 CAV1 CBR3 COL11A1 COL16A1 COL3A1 COL5A1 COL5A2 COL6A3 CTHRC1 EFEMP1 F3 FAP FBXO2 FHL2 FKBP10 FN1 GPX8 HMGA2 HTRA1 ITGA2 ITGB6 LAMC2 MGST1 MRC2 MXRA5 NUP210 P4HA1 P4HA2 PAWR PDLIM4 PFN2 PLOD2 POSTN PTPRC PXDN S100A7 SERPINB1 SERPINH1 SLC39A14 SPARC SPRR2F TES TGFBI TGM3 THBS1 THBS2 TNFAIP2 VCAN
Column: 41467_2024_55203_MOESM10_ESM.xlsx-Fig4A_b-Gene; 41467_2024_55203_MOESM10_ESM.xlsx-FigS5B-Gene

Genes (20): BGN COL17A1 COL1A1 COL1A2 COL3A1 COL5A1 COL5A2 COL6A3 FAP FBLN2 FN1 ITGA6 ITGB4 ITGB6 LAMB3 LAMC2 LGALS1 LUM MMP2 PCOLCE
Column: 41467_2024_55203_MOESM10_ESM.xlsx-Fig4D-AliasA

Genes (20): ANXA5 COL1A1 COL1A2 COL3A1 COL5A1 COL5A2 FN1 ITGA6 ITGB4 ITGB6 LAMA3 LAMB3 LAMC2 LUM MMP2 PCOLCE SPARC THBS2 THY1 VCAN
Column: 41467_2024_55203_MOESM10_ESM.xlsx-Fig4D-AliasB

Genes (63): ACIN1 AIMP1 AKT1 ANXA11 ARHGDIB ATP6V0A2 BCAR1 BCL10 BST1 BST2 C1QBP C2 CD276 CD47 CD74 CDC42 CDK6 CEBPB CTSC CTSS DOCK2 ELP1 FCGRT FCN1 FTH1 GBP2 GLMN GPI GTPBP1 HCLS1 IFI16 IFITM3 IK IKBKG IL16 IL18 ITGB2 KRT1 LIG1 LIG3 LYN MALT1 MIA3 MMP9 MYH9 NCF4 NCK1 NCK2 PREX1 PRKRA PSMB10 PTPRC RAB3D RPS19 SART1 SOD1 SYK TAPBP THY1 TPD52 TRIM22 UBE2N YTHDF2
Column: 41467_2024_55203_MOESM10_ESM.xlsx-FigS2D-Gene

Genes (395): ABCB4 ABCB9 ACAP1 ACP5 ADAM28 ADAMDEC1 ADAMTS3 ADRB2 AIF1 AIM2 ALOX5 ANGPT4 APOBEC3A APOBEC3G APOL3 APOL6 AQP9 ARHGAP22 ARRB1 ASGR1 ATP8B4 BACH2 BANK1 BARX2 BCL11B BCL2A1 BCL7A BFSP1 BHLHE41 BIRC3 BLK BMP2K BRAF BST1 C1orf54 C3AR1 C5AR1 C5AR2 CASP5 CCDC102B CCL13 CCL18 CCL20 CCL22 CCL4 CCL5 CCL8 CCND2 CCR2 CCR5 CCR7 CD160 CD180 CD1A CD1D CD2 CD209 CD22 CD244 CD247 CD27 CD28 CD300A CD33 CD37 CD38 CD3D CD3E CD3G CD4 CD40 CD40LG CD5 CD6 CD68 CD69 CD72 CD80 CD86 CD8A CD8B CD96 CDA CDC25A CDHR1 CDK6 CEACAM3 CEACAM8 CFP CHI3L1 CHI3L2 CHST15 CHST7 CLEC10A CLEC2D CLEC4A CLEC7A CLIC2 CMKLR2 COL8A2 COLQ CPA3 CR2 CREB5 CRTAM CSF1 CSF3R CST7 CTLA4 CTSW CXCL10 CXCL11 CXCL13 CXCL3 CXCL5 CXCL9 CXCR1 CXCR2 CXCR5 CXCR6 CYP27A1 CYP27B1 DACH1 DAPK2 DENND5B DEPDC5 DGKA DHRS11 DHX58 DPEP2 DPP4 DSC1 DUSP2 EAF2 EFNA5 EGR2 EPB41 EPHA1 EPN2 ETS1 ETV3 FAM124B FAM174B FASLG FBXL8 FCGR2B FCGR3B FCN1 FCRL2 FES FFAR2 FLT3LG FLVCR2 FOSB FOXP3 FPR1 FPR2 FPR3 FRK FRMD4A FRMD8 FZD2 FZD3 GAL3ST4 GALR1 GFI1 GGT5 GIPR GNG7 GNLY GPC4 GPR171 GPR18 GPR183 GPR19 GPR65 GRAP2 GZMA GZMB GZMH HAL HCK HDC HESX1 HHEX HIC1 HK3 HLA-DOB HLA-DQA1 HNMT HOXA1 HPGDS HPSE HRH1 HSPA6 HTR2B ICA1 ICOS IDO1 IFI44L IGSF6 IL12B IL12RB2 IL18R1 IL18RAP IL1A IL1B IL2RA IL2RB IL33R IL4R IL5RA IL7 IL7R IRF8 ITK KCNA3 KLRB1 KLRC4 KLRD1 KLRG1 KLRK1 KYNU LAG3 LAMP3 LAT LCK LEF1 LILRA2 LILRB2 LIME1 LST1 LTB LY86 LY9 MAK MAN1A1 MANEA MAP3K13 MAP4K1 MAP4K2 MAP9 MARCO MAST1 MEFV MGAM MICAL3 MMP12 MMP25 MMP9 MNDA MROH7 MS4A1 MS4A2 MS4A6A MSC MXD1 MYB MZB1 NAALADL1 NCF2 NCOR2 NIPSNAP3B NKG7 NLRP3 NOD2 NPIPB15 NPL NR4A3 NTRK1 ORC1 OSM P2RX1 P2RX5 P2RY10 P2RY13 P2RY14 P2RY2 PADI4 PAQR5 PASK PBXIP1 PDCD1LG2 PDE6C PDK1 PIK3IP1 PKD2L2 PLA1A PLA2G7 PLCH2 PLEKHF1 PLEKHG3 PPBP PPFIBP1 PRF1 PRR5L PSG2 PTGDR PTGER2 PTGIR PTPRG PVRIG QPCT RAB27B RALGPS2 RASA3 RASGRP2 RASGRP3 RASSF4 RCAN3 RENBP REPS2 RGS1 RGS13 RNASE6 RRP12 RRP9 RSAD2 RYR1 S100A12 S1PR5 SAMSN1 SCN9A SEC31B SELL SERGEF SH2D1A SIGLEC1 SIK1 SIRPG SKA1 SKAP1 SLAMF1 SLAMF8 SLC12A1 SLC12A8 SLC15A3 SLC2A6 SLCO5A1 SMPD3 SMPDL3B SOCS1 SP140 SPAG4 SPIB SPOCK2 ST3GAL6 ST6GALNAC4 ST8SIA1 STAP1 STEAP4 STXBP6 TCF7 TEC TEP1 TGM5 TLR2 TLR7 TLR8 TMEM156 TMEM255A TNFAIP6 TNFRSF10C TNFRSF11A TNFSF14 TNIP3 TOP6BL TPSAB1 TRAF4 TREM1 TREM2 TREML2 TRIB2 TRPM4 TRPM6 TSHR TTC38 TXK UBASH3A VILL VNN1 VNN2 WNT5B WNT7A ZAP70 ZBP1 ZBTB10 ZBTB32 ZFP36L2 ZNF135 ZNF165 ZNF222 ZNF286A ZNF324 ZNF442
Column: 41467_2024_55203_MOESM10_ESM.xlsx-FigS2E_a-Gene

Genes (96): ACTN1 ANXA5 ANXA8L1 APP ARPC1B BMP1 C1S CALU CAV1 CD63 CD99 CDH13 COL17A1 COL1A1 COL4A2 COL5A2 COPB2 CXCL14 DHRS7 DKK3 DSG2 ECM1 EMP3 ESYT1 EXT2 F3 FHL2 FKBP9 FRMD6 FSTL1 FSTL3 GALNT2 GJA1 HERPUD1 HTRA1 IGFBP3 IGFBP7 IL32 INHBA ITGA5 ITGA6 ITGB1 ITGB6 LAMA3 LAMB3 LAMC2 LGALS1 LTBP1 MAGED1 MAGED2 MFAP2 MMP1 MMP10 MMP2 MPZL1 MT2A MYH9 NAGK NMRK1 OCIAD2 P4HA2 PDLIM7 PDPN PLAU PLOD2 PLOD3 PRSS23 PSAP PSMD2 PTHLH PTK7 RABAC1 SEC13 SEMA3C SERINC1 SERPINE1 SERPINE2 SERPINH1 SLC31A2 SLC38A5 SLC39A14 SLC7A8 STON2 TAGLN TAX1BP3 TGFBI THBS1 TIMP3 TMED9 TNC TNFRSF12A TNFRSF6B TPM1 TPM4 TPST1 VIM
Column: 41467_2024_55203_MOESM10_ESM.xlsx-FigS4G-SCT_sample_1_core

Genes (449): AAMP ACTB ACTG1 ACTG2 ACTN2 ACTN4 ADAM10 ADAM17 ADAM9 ADD3 AGO2 AGRN AIF1 AKAP12 AKR1C3 AKT1 ALDH3A2 ANO6 ANPEP ANXA1 ANXA3 AP3B1 APP APPL1 AQP1 AQP3 ARAF ARF6 ARHGEF2 ARHGEF7 ARPC2 ASAH1 ASS1 ATM ATP2A2 ATP2B4 ATP2C1 ATP5F1B B4GALT1 BAG1 BAIAP2 BASP1 BAX BCAR1 BCR BGN BID BLVRB C1QBP CA12 CA2 CALD1 CALR CAP1 CAPG CAPN2 CARMIL1 CASP8 CAV1 CAV2 CAVIN1 CBL CCAR1 CCDC6 CD109 CD209 CD276 CD36 CD40 CD44 CD47 CD59 CD74 CD9 CDC42 CDH1 CDH13 CDH3 CDK2 CDK6 CLASP1 CLASP2 CLDN1 CLDN4 CLIC3 CLIC4 CNN2 COL11A1 COL12A1 COL16A1 COL17A1 COL1A1 COL1A2 COL3A1 COL4A1 COL4A2 COL5A1 COL5A2 COL5A3 COL6A1 COL6A2 COL6A6 COL7A1 COLGALT1 COPA CORO1A COX6C CPNE3 CRABP2 CRAT CRK CRKL CTBP1 CTBP2 CTHRC1 CTNNA1 CTNNB1 CTNND1 CUL2 CYCS DAB2 DAB2IP DAG1 DAPK3 DCN DCXR DDRGK1 DHCR24 DHCR7 DHX16 DIAPH1 DLG1 DNAJC1 DOCK1 DOCK7 DOCK8 DPYSL3 DSC3 DSP DST DVL2 ECM1 EFEMP2 EGFR ELOB ELOC ELOVL1 ELP3 ENO2 EP300 EPB41L2 EPHA2 ERCC2 ESRP1 ETFB EVL EVPL EXOC4 F3 FABP5 FADD FAP FARP1 FAS FBLN2 FBLN5 FBN1 FERMT1 FERMT2 FERMT3 FGFBP1 FH FKBP4 FKBP5 FLNA FLNB FLNC FLOT2 FMOD FOSL2 FSCN1 GALE GJA1 GLIPR2 GNAI1 GNAI2 GPC1 GPI GPNMB GRB2 GRN GSDME GSK3B GSTP1 GTF2F1 HADH HDAC1 HDAC2 HDAC6 HLA-DRB1 HMGB1 HMOX1 HPRT1 HRAS HSP90AA1 HSP90AB1 HSP90B1 HSPA4L HSPA5 HSPB1 HSPB8 HSPG2 HTRA1 ICAM1 IDH2 IKBKB IKBKG IL16 IL18 ILK IRF6 ISG20 ITGA1 ITGA2 ITGA3 ITGA5 ITGA6 ITGAV ITGB1 ITGB4 ITGB5 ITGB6 IVL JUP KLK10 KRAS KRT1 KRT10 KRT13 KRT14 KRT15 KRT16 KRT17 KRT19 KRT4 KRT5 KRT6A KRT6B KRT6C KRT75 KRT78 KRT80 KRT9 LAMA2 LAMA3 LAMA4 LAMA5 LAMB1 LAMB2 LAMB3 LAMC1 LAMC2 LDLRAP1 LGALS1 LGALS3 LGALS9 LGMN LIMA1 LRP1 LRRC15 LSR LUM LYN MAP2K1 MAP2K2 MAP2K3 MAP3K20 MAPK1 MAPK13 MAPK14 MAPK3 MCM7 MDK METTL3 MMP1 MMP14 MMP2 MMP9 MPZL1 MPZL2 MSH2 MSH6 MSN MTOR MXRA5 MYD88 MYH10 MYH9 MYL12B MYL9 MYLK MYO6 MYOF NECTIN2 NEXN NFKB1 NFKB2 NID2 NME2 NNMT NSDHL NSUN2 NT5E NUMA1 P3H1 PAFAH1B1 PAK1 PAK2 PALLD PAPSS2 PARVA PCOLCE PDCD4 PDGFRB PDLIM3 PDLIM4 PDPK1 PECAM1 PFN1 PFN2 PIK3R1 PLAUR PLCG2 PLD1 PLOD1 PLOD2 PLOD3 PML PPIB PPIF PPL PPP1CA PPP1CB PPP1CC PPP1R12A PPP3CA PRKCA PTGES PTGES3 PTK2 PTPN6 PTPRC PXN QSOX1 RAB31 RABEP1 RAC1 RAC2 RALA RALB RAP1A RAP1B RASA1 RB1 RBX1 RELA RHOA RHOB ROCK1 ROCK2 RRAS RSU1 S100A7 S100A9 SACK1H SCEL SCRIB SDC1 SDC4 SEC24B SERPINA1 SERPINA3 SERPINH1 SFN SHC1 SIRPA SLC16A1 SLC1A4 SLC27A4 SLC2A1 SLC39A7 SLC7A5 SMAD2 SMAD4 SOD1 SORBS3 SORD SPARC SPINT1 SPRR1A SPRR1B SPRR2D SPRR2F SPRR3 SRC SRSF6 STAT1 STK4 STMN1 STX4 SULT2B1 SYK SYMPK TAGLN TGFBI TGM1 TGM2 TGM3 THBS1 THBS2 THBS4 THY1 TIAL1 TIMP1 TJP1 TLN1 TLN2 TNXB TOP2A TP63 TPBG TRADD TRIM16 TRIM29 TRIOBP TSG101 TUBG1 UGDH VASP VAV1 VAV2 VCAN VCL VIM VWF WFS1 WNT5A YAP1 ZMPSTE24
Column: 41467_2024_55203_MOESM10_ESM.xlsx-FigS9A-ENSG

Paper: PMC11686353
